Paper: PMC11920276
Gene lists read by software from the paper's tables and supplementary files (Rummagene). Names were converted to human gene symbols, whatever the organism studied; row order is not kept.

Column: 41598_2025_93003_MOESM1_ESM.docx-1-Gene_Name
Genes (27): SYCP2 SMC2 MEI1 REC114 NCAPH RMI2 KCTD19 SPIRE2 BUB1 REC8 ZCWPW2 ERCC4 TERB1 ZCWPW1 GPR3 MSH6 CTCF STAG3 CCNB1IP1 FANCA MSH2 RNF212 MEI4 MSH4 YTHDF2 XRCC6 RPA2

Column: 41598_2025_93003_MOESM3_ESM.csv--external_gene_name
Genes (197): YTHDF2 MARCKS ZCWPW1 CXXC1 TAF12 SCAPER FANCL ZNHIT1 PARP2 HAUS1 ATF4 REC114 CBFA2T3 MEI4 ANAPC1 ZZZ3 TFAP2C TOP2B SYCP2 NUDC MSH4 NR0B2 TEP1 CLASP2 CREBBP LRWD1 ARK2N TERB1 PHF2 CBFB STPG4 E4F1 PRM1 DYNC1LI2 FANCA KLF4 SLBP RNF212 TTK SS18L1 PRDM1 TRNP1 GPR3 RNF4 TTLL12 CENPM RIPK3 LHCGR CIDEB PRC1 SUPT16H CIAO2B TNP2 RANGAP1 RNF20 MBLAC1 CTBP1 FOXC2 NELFA ZNF462 HDAC1 MAEA TEX10 AJUBA RTEL1 DYNC1LI1 SMAD7 ZBTB1 CENPP NRL TNRC6B CALM2 NCAPH XPO1 NAA60 IPO4 SLX4 SKA1 MRTFB CCNB1IP1 ZC3H8 KPNA7 HEXA CENPT VGF ATF7IP2 POLN PCGF3 CHMP1A NSD2 SETBP1 PPP4R3B HMGN2 TSPYL4 TFAP4 TOX4 SMC1B RPA2 BANP SOX10 RMI2 SPIRE2 EP300 ZBTB46 CHMP4A THRB SIN3A PRMT5 KCTD19 HSF4 ZCWPW2 LIN28A UBN1 MBIP ARID1A PMS2 TADA2B CBX6 TICRR XRCC6 ATG5 REV3L GPX2 EPB41 BUD31 HDAC2 H1-0 CDT1 CNOT10 CTCFL EME2 ZNF276 FOXA1 PML AUNIP NR2E1 SKOR2 KATNAL2 WDTC1 MSH2 CCNF SPO11 TAF6 E2F4 MEI1 TUBB1 FOXO3 TAF4 PRMT7 CRAMP1 CTCF POU3F3 SUN2 NGRN CHD8 MSH6 STAG3 ERCC4 TSPYL1 CHD2 SMC2 SMAD2 LIN28B TTC5 MARF1 NDE1 PHIP CBX7 HMGN3 BEND3 RCC1 PSME4 REC8 GATA5 AXIN1 GLYR1 ZFPM1 SOX18 KATNBL1 SEPTIN12 MEIOB DMC1 L3MBTL2 CIB1 FSHR BUB1 MED18 TUBB3 CGAS SENP6 APEX1 TRAPPC14 BAZ1A PRDM7 EYA3 CKAP2L MRGBP
